Gene lists read by software from the paper's tables and supplementary files (Rummagene). Names were converted to human gene symbols, whatever the organism studied; row order is not kept.

Genes (20): AGT AGTR1 AGTRAP COX5A COX6A2 COX6B1 G6PD GCLC GSR LPO NDUFS6 NOX1 NOX3 NOX5 NR3C2 RAC1 REN SDHB TXN2 XDH
Column: mmc1.docx-3-Gene
Caption: Multimedia component 1

Paper: PMC9048061
